Paper: PMC7021325
Gene lists read by software from the paper's tables and supplementary files (Rummagene). Names were converted to human gene symbols, whatever the organism studied; row order is not kept.

Column: v1.xml-Table_1-Protein
Genes (12): ANK2, AP4E1, CALR, ERP44, MACF1, MLLT3, MTCL1, MYO5A, MYO9B, OBSCN, VPS39, ZBTB1
